Paper: PMC11639782
Gene lists read by software from the paper's tables and supplementary files (Rummagene). Names were converted to human gene symbols, whatever the organism studied; row order is not kept.

Column: cancers-16-04025.nxml-Table_3-TRANSFAC_Site_Model_ID
Genes (21): STAT6 NFIC TFAP4 KLF4 CEBPB IKZF1 MYOG FOSL2 RORA NANOG TAL1 SOX2 TP53 NR3C1 ETS1 TFCP2 ESR2 POU2F1 OTX2 SOX10 NR4A2

Column: cancers-16-04025.nxml-Table_5-Uniprot_ID
Genes (5): YWHAG STAT1 EPHB2 IRS1 S100B
